Paper: PMC12449394
Source: Rummagene, which extracts columns of genes from supplementary tables. Genes are given as human symbols even where the study used another organism, and not in the table's order.

Column: 401_2025_2933_MOESM1_ESM.pdf-0-Target
Genes (6): GSN, MBP, CFL1, ACTB, ERMN, GAPDH
